Paper: PMC7188786
Source: Rummagene, which extracts columns of genes from supplementary tables. Genes are given as human symbols even where the study used another organism, and not in the table's order.

Column: Data_Sheet_1.xls-sheet_1-REPORTED_GENE_S; fendo-11-00247.nxml--Reported_gene
Caption: genotyped. As a result, 33 SNPs reported from GWA study were selected for genotyping (**Supplementary Table 1**)  Initial list of variants from GWA study selected for genotyping  Click here for additional data file
Genes (8): BDNF, FTO, GCK, GCKR, KCNQ1, MC4R, PROX1, UBE2E2

Column: Data_Sheet_2.docx-4-Supplementary_Table_6_The_impacts_of_rs1121980_and_its_in_high_LD_SNPs_r2_0_80_on_gene_expression_based_on_the_PhenoScanner_7
Caption: for genotyping (Supplementary Table 1). The flow chart of SNP selection is shown in **Supplementary Figure 1**  Click here for additional data file
Genes (46): AGBL2, ANKRD11, APOBEC3C, ARVCF, B3GNT7, BMAL2, DUSP6, FGF9, FTO, H1-2, HDGFL3, HLA-DMB, HLCS, HORMAD1, KIDINS220, MDFIC, MFN2, NDST2, NPFF, PABPC1L, PANK4, PEX13, RBL2, RDM1, RGPD1, RGPD2, SAG, SLC18B1, SLC22A6, SLC2A9, SMARCD3, SSH2, SUGT1, TAF1A, TAF1C, TEX9, TMEM170B, TUBB4B, TXNDC11, UBE2T, VPS4A, ZBTB4, ZBTB7A, ZIK1, ZNF480, ZNF571

Column: Data_Sheet_2.docx-5-Supplementary_Table_7_The_impacts_of_rs163182_and_its_in_high_LD_SNPs_r2_0_80_on_gene_expression_based_on_the_PhenoScanner_7
Caption: for genotyping (Supplementary Table 1). The flow chart of SNP selection is shown in **Supplementary Figure 1**  Click here for additional data file
Genes (23): ACMSD, AGMAT, C11orf21, CDKN1C, DPPA4, EDEM1, MGAT4B, MRPL44, NRAS, OSBPL5, PBX4, PRR33, SELENON, SLC67A1, TET3, THYN1, TMEM208, TNNI2, TOR1B, UCHL5, USP36, ZFAND2A, ZNF197

Column: Data_Sheet_2.docx-7-Supplementary_Table_9_The_impacts_of_rs340841_and_its_in_high_LD_SNPs_r2_0_80_on_gene_expression_based_on_the_PhenoScanner_7
Caption: for genotyping (Supplementary Table 1). The flow chart of SNP selection is shown in **Supplementary Figure 1**  Click here for additional data file
Genes (5): FADS2, NLRP9, PROX1, SMYD2, SORD
